Source: Rummagene, which extracts columns of genes from supplementary tables. Genes are given as human symbols even where the study used another organism, and not in the table's order.

Genes (17): BST2, IFIT2, IFI35, OAS2, ISG20, IFIT1, OASL, IFI27, RSAD2, OAS3, IFI6, PSMB8, IRF5, MX1, IFIT3, XAF1, IFITM3
Column: DataSheet_1.docx-1-Gene
Caption: Western Blot. In contrast, crRhoC cells exhibited increased junction marker expression compared to wild-type (**Supplementary Figure 1**)  Click here for additional data file

Paper: PMC8428533
